Paper: PMC5378712
Source: Rummagene, which extracts columns of genes from supplementary tables. Genes are given as human symbols even where the study used another organism, and not in the table's order.

Column: fcimb-07-00111.nxml--Gene_name
Caption: PERK-I (5**1**)  The sequences of siRNAs used in this studyTIA1G3BP1TIARHRIGCN2
Genes (5): EIF2AK1, EIF2AK4, G3BP1, TIA1, TIAL1
